Paper: PMC7069944
Source: Rummagene, which extracts columns of genes from supplementary tables. Genes are given as human symbols even where the study used another organism, and not in the table's order.

Column: 41467_2020_15058_MOESM3_ESM.xlsx-Supplementary_Figure_1-Unnamed_0
Genes (8): CXCR4, FBP1, G6PC1, HK2, NANOG, PCK2, PKM, SOX17

Column: 41467_2020_15058_MOESM3_ESM.xlsx-Supplementary_Figure_1-Unnamed_1
Genes (7): ALB, CYP3A4, G6PC1, HK2, PCK2, PKM, SERPINA1

Column: 41467_2020_15058_MOESM3_ESM.xlsx-Supplementary_Figure_2-Supplementary_Figure_2A
Genes (7): FOXA3, GATA4, HHEX, HNF1A, HNF4A, ONECUT1, PROX1

Column: 41467_2020_15058_MOESM3_ESM.xlsx-Supplementary_Figure_6-Unnamed_3
Genes (13): ATP5F1A, CS, CYP3A4, FOXA3, G6PC1, HNF1A, HNF4G, MT-CO1, NDUFB6, PCK2, PPARGC1A, PROX1, SIRT1
